Paper: PMC3680037
Source: Rummagene, which extracts columns of genes from supplementary tables. Genes are given as human symbols even where the study used another organism, and not in the table's order.

Column: NIHMS53129-supplement-3.xlsx-Supplementary_Table_7-GENEID
Caption: compelling patterns evident from expression data available from fibroblast, skin, adipose and lymphoblastoid cells (**Supplementary Table 7**)
Genes (102): MANBA, BRD7, YBEY, EPX, DIP2A, NKD1, VHLL, MPO, RIT1, RXFP4, SEPTIN4, RAB25, TXNDC15, PCBP3, TTC24, CRABP2, GALNT15, ALDH9A1, MACROH2A1, MEF2D, PCBD2, NCOA2, TEX14, PPM1E, ARHGEF2, S100B, PMF1, LPO, SLCO5A1, SPATC1L, SAR1B, MCM3AP, LRRC52, GON4L, OR4D1, RXRG, MKS1, C21orf58, PLCL2, TSACC, SLC25A44, SMG5, UBQLN4, FTCD, LAMTOR2, ADCY7, KHDC4, BDH2, SEMA4A, HAPLN2, LMNA, CENPE, DAP3, GPATCH4, UCK2, SSR2, COL6A2, PAQR6, ZNF423, NES, SLC9B1, SYT11, UBE2D3, COL6A1, BCAN, RFTN1, PRDM14, C5orf24, RHBG, DPH3, HEATR3, MTMR4, LSS, RAD51C, TRIM37, DAZL, FAM78B, CAMLG, SEC24A, TACR3, JADE2, NAXE, MGST3, PCNT, IQGAP3, SUPT4H1, SLC9B2, TMEM79, DDX46, CCT3, PITX1, RNF43, CATSPER3, CISD2, PRMT2, GLMP, SULF1, TENT4B, TSPOAP1, HSF5, OXNAD1, TMCO1

Column: NIHMS53129-supplement-3.xlsx-Supplementary_Table_7-GENE
Caption: compelling patterns evident from expression data available from fibroblast, skin, adipose and lymphoblastoid cells (**Supplementary Table 7**)
Genes (104): NAXE, PCBD2, COL6A2, DYNLL2, LMNA, CRABP2, TACR3, TTC24, COL6A1, RIT1, GALNT15, RFTN1, C5orf24, DIP2A, BRD7, TSPOAP1, CAMLG, GLMP, SEPTIN4, PCBP3, RNF43, NCOA2, PITX1, LPO, MTMR4, LSS, SLC9B2, CISD2, OR4D1, PPM1E, RXRG, SMG5, RHBG, OR4D2, RAB25, MCM3AP, RAD51C, C21orf58, PAQR6, NKD1, NES, SLC25A44, VHLL, TMEM79, UBE2D3, CENPE, OXNAD1, SULF1, PRDM14, SPATC1L, PCNT, TSACC, TENT4B, TMCO1, TXNDC15, DDX46, FAM78B, MGST3, TRIM37, DAZL, ZNF423, PRMT2, BGLAP, FTCD, RXFP4, ARHGEF2, GON4L, KHDC4, UBQLN4, DCANP1, YBEY, S100B, SLCO5A1, TEX14, BCAN, SUPT4H1, HAPLN2, MANBA, CATSPER3, JADE2, SEMA4A, IQGAP3, SLC9B1, ALDH9A1, EPX, UCK2, MKS1, GPATCH4, PLCL2, DAP3, MEF2D, HSF5, MACROH2A1, SYT11, MPO, ADCY7, HEATR3, DPH3, SSR2, CCT3, SAR1B, BDH2, LRRC52, SEC24A
